Gene lists read by software from the paper's tables and supplementary files (Rummagene). Names were converted to human gene symbols, whatever the organism studied; row order is not kept.

Genes (466): ABCB1, ABCC2, ABL1, ABL2, ACTB, ADH1B, AIP, AKT1, AKT2, AKT3, ALDH2, ALK, ANKRD26, AP3B1, APC, AR, ARHGAP26, ARID1A, ARID1B, ARID2, ARID5B, ASXL1, ASXL2, ASXL3, ATG5, ATM, ATR, ATRX, AURKA, AURKB, AXIN1, AXL, B2M, BAP1, BARD1, BCL10, BCL11B, BCL2, BCL2L1, BCL2L2, BCL6, BCL7A, BCOR, BCORL1, BCR, BIRC3, BIRC5, BLM, BMPR1A, BRAF, BRCA1, BRCA2, BRD4, BRIP1, BTG1, BTG2, BTK, BTLA, BUB1B, CALR, CARD11, CBFB, CBL, CBLB, CCND1, CCND2, CCND3, CCNE1, CCR4, CCT6B, CD22, CD274, CD28, CD58, CD70, CD74, CD79A, CD79B, CD83, CDA, CDC73, CDH1, CDK10, CDK12, CDK4, CDK6, CDK8, CDKN1B, CDKN1C, CDKN2A, CDKN2B, CDKN2C, CEBPA, CEP57, CHD8, CHEK1, CHEK2, CIITA, CKS1B, CREBBP, CSF1R, CSF3R, CTCF, CTLA4, CTNNB1, CUX1, CXCR4, CYLD, CYP19A1, CYP2A6, CYP2D6, DAXX, DDR2, DDX3X, DDX41, DHFR, DHX15, DICER1, DNM2, DNMT3A, DNMT3B, DOT1L, DPYD, DTX1, DUSP2, DUSP22, EBF1, ECSIT, ECT2L, EED, EGFR, EGR1, EML4, EP300, EPCAM, EPHA2, EPHA3, ERBB2, ERBB3, ERBB4, ERCC1, ERCC2, ERCC3, ERCC4, ERCC5, ERG, ESR1, ETNK1, ETS1, ETV1, ETV4, ETV6, EWSR1, EZH2, FANCA, FANCC, FANCD2, FANCE, FANCF, FANCG, FANCL, FAS, FAT1, FAT4, FBXO11, FBXW7, FGFR1, FGFR2, FGFR3, FGFR4, FH, FIP1L1, FLCN, FLT1, FLT3, FLT4, FOXO1, FOXO3, FYN, GADD45B, GATA1, GATA2, GATA3, GNA11, GNA13, GNAQ, GNAS, GRIN2A, GSTM1, GSTP1, GSTT1, H1-4, HACE1, HBA1, HBA2, HBB, HDAC1, HDAC2, HDAC4, HDAC7, HGF, HNF1A, HNF1B, HRAS, HSD3B1, ID3, IDH1, IDH2, IGF1R, IKBKE, IKZF1, IKZF2, IKZF3, IL7R, INPP4B, INPP5D, IRF1, IRF4, IRF8, ITPKB, JAK1, JAK2, JAK3, JARID2, JUN, KDM2B, KDM5A, KDM5C, KDM6A, KDR, KIF5B, KIR2DL4, KIR3DL2, KIT, KLF2, KLHL6, KLLN, KLRC1, KLRC2, KLRK1, KMT2A, KMT2B, KMT2C, KMT2D, KRAS, LAMP1, LEF1, LMO1, LMO2, LYN, LYST, MAF, MAFB, MALT1, MAP2K1, MAP2K2, MAP2K4, MAP3K1, MAP3K14, MAP4K3, MAPK1, MCL1, MDM2, MDM4, MED12, MEF2B, MEN1, MET, MFHAS1, MGA, MGMT, MITF, MLH1, MLH3, MPL, MRE11, MSH2, MSH3, MSH6, MTHFR, MTOR, MUTYH, MYC, MYCL, MYCN, MYD88, MYH11, NAT1, NBN, NCSTN, NF1, NF2, NFKB1, NFKB2, NFKBIA, NFKBIE, NKX2-1, NOTCH1, NOTCH2, NPM1, NQO1, NRAS, NSD1, NSD2, NT5C2, NTRK1, NTRK3, NUP98, P2RY8, PAG1, PAK3, PALB2, PAX5, PBRM1, PC, PDCD1, PDCD1LG2, PDE11A, PDGFRA, PDGFRB, PDK1, PGR, PHF6, PHOX2B, PIK3CA, PIK3CD, PIK3R1, PIK3R2, PIM1, PLCG2, PML, PMS1, PMS2, POLE, POT1, POU2AF1, PPM1D, PPP2R1A, PRDM1, PRF1, PRKAR1A, PRKCB, PTCH1, PTEN, PTPN1, PTPN11, PTPN13, PTPN2, PTPN6, PTPRD, PTPRK, PTPRO, RAB27A, RAC3, RAD21, RAD50, RAD51, RAF1, RARA, RASGEF1A, RB1, RECQL4, REL, RELN, RET, RHOA, RICTOR, ROS1, RPTOR, RRM1, RUNX1, RUNX1T1, RUNX3, SBDS, SDC4, SDHA, SDHB, SDHC, SDHD, SERP2, SETBP1, SETD2, SF3B1, SGK1, SH2B3, SH2D1A, SLC34A2, SLC7A8, SMAD2, SMAD4, SMAD7, SMARCA4, SMARCB1, SMC1A, SMC3, SMO, SOCS1, SOX2, SPEN, SPOP, SRC, SRP72, SRSF2, SRY, STAG2, STAT3, STAT5A, STAT5B, STAT6, STIL, STK11, STMN1, STT3A, STX11, STXBP2, SUFU, SUZ12, SYK, TAL1, TBL1XR1, TBX21, TCF3, TCL1A, TEK, TEKT4, TERT, TET2, TGFBR2, TLE1, TLE4, TMPRSS2, TNFAIP3, TNFRSF11A, TNFRSF14, TNFRSF17, TNFRSF19, TOP1, TOP2A, TP53, TP63, TP73, TPMT, TRAF2, TRAF3, TRAF5, TSC1, TSC2, TSHR, TTF1, TUBB3, TYMS, U2AF1, UGT1A1, UNC13D, VEGFA, VHL, WT1, XIAP, XPC, XPO1, XRCC1, YAP1, ZAP70, ZBTB7A, ZNF2, ZRSR2
Column: 12964_2025_2438_MOESM1_ESM.xlsx-Table_S1-Table_S1_Gene_list_Hemasalus_DNA-Seq_475_Genes

Genes (236): ABCB1, ABCC2, ABL1, ABL2, ACTB, ALK, ANKRD26, APC, AR, ARID1A, ARID2, ASXL1, ASXL2, ASXL3, ATM, ATR, ATRX, B2M, BAP1, BARD1, BCL6, BCL7A, BCOR, BCORL1, BIRC3, BRAF, BRCA1, BRCA2, BTG1, BUB1B, CALR, CARD11, CBLB, CCND2, CCR4, CD274, CD28, CD58, CD79B, CDH1, CDK8, CDKN2A, CEBPA, CHD8, CHEK2, CREBBP, CRYBG1, CSF1R, CTNNB1, CUX1, CXCR4, CYLD, CYP2A6, CYP2C19, DAXX, DDR2, DDX3X, DICER1, DNMT3A, DNMT3B, DOT1L, DTX1, DUSP2, DUSP22, EBF1, EGFR, EP300, EPHA3, ERBB2, ERBB3, ERBB4, ERCC5, ERG, ESR1, EZH2, FANCA, FANCG, FAS, FAT1, FAT4, FGFR1, FGFR2, FGFR3, FGFR4, FIP1L1, FLT1, FLT3, FOXO3, FYN, GATA1, GATA3, GNAQ, GNAS, GRIN2A, H1-4, HDAC7, HGF, IDH1, IDH2, IGF1R, IKBKE, INPP4B, IRF1, IRF4, IRF8, ITPKB, JAK1, JAK2, JAK3, JARID2, JUN, KDM5C, KDM6A, KDR, KIT, KLF2, KLHL6, KMT2C, KMT2D, KRAS, LAMP1, LYST, MAF, MAP2K1, MAP2K2, MAP3K14, MAPK1, MDM4, MED12, MEF2B, MET, MFHAS1, MGA, MPL, MRE11, MUTYH, MYC, MYCL, MYCN, MYH11, NBN, NF1, NF2, NFKB1, NFKB2, NFKBIA, NOTCH1, NOTCH2, NPM1, NRAS, NSD1, NSD2, NT5C2, P2RY8, PALB2, PAX5, PBRM1, PC, PDCD1LG2, PDE11A, PDGFRA, PDGFRB, PGR, PHF6, PHOX2B, PIK3CD, PIK3R1, PIK3R2, PIM1, PMS1, PMS2, POLE, PPM1D, PRDM1, PRKAR1A, PRKCB, PTCH1, PTEN, PTPN13, PTPN2, PTPRD, PTPRK, PTPRO, RARA, RB1, REL, RELN, RHOA, RNF43, ROS1, RUNX1, RUNX1T1, RUNX3, SETBP1, SETD2, SF3B1, SGK1, SH2B3, SMARCA4, SMC1A, SMC3, SOCS1, SOX2, SPEN, SRSF2, STAG2, STAT3, STAT5A, STAT5B, STAT6, STIL, SYK, TAL1, TBX21, TCF3, TEK, TERT, TET2, TLE1, TLE4, TNFAIP3, TNFRSF14, TOP2A, TP53, TP63, TP73, TRA, TRAF3, TRAF5, TSC1, TSC2, TSHR, TTF1, ZAP70, ZBTB7A, ZRSR2
Column: 12964_2025_2438_MOESM1_ESM.xlsx-Table_S3-Gene

Genes (30): ACTB, ALK, APC, ARID1A, BCOR, CD28, CD58, CHD8, CREBBP, DNMT3A, EP300, EPHA3, EZH2, FAT1, GRIN2A, IDH2, JAK1, JAK3, KRAS, MGA, NFKB2, NRAS, PRDM1, PTPRD, RELN, RHOA, RUNX1T1, STAT3, TET2, TP53
Column: 12964_2025_2438_MOESM1_ESM.xlsx-Table_S5-gene1; 12964_2025_2438_MOESM1_ESM.xlsx-Table_S5-gene2

Genes (6): ACTB, BCOR, CD58, EP300, NFKB2, PTPRD
Column: 12964_2025_2438_MOESM2_ESM.pdf-2-130_STAT3

Genes (7): EZH2, GPRIN2, JAK1, KRAS, MGA, NRAS, PRDM1
Column: 12964_2025_2438_MOESM2_ESM.pdf-3-EPHA3

Paper: PMC12522508
